Paper: PMC9925385
Gene lists read by software from the paper's tables and supplementary files (Rummagene). Names were converted to human gene symbols, whatever the organism studied; row order is not kept.

Column: 41588_2022_1282_MOESM3_ESM.xlsx-Suppl_Table_5a_CigDay-Unnamed_2
Caption: performs competitively compared with other methods across all scenarios (Supplementary Text and Supplementary Tables **1**)  Supplementary Tables 5 and 10–15
Genes (40): PLAC8L1, IL12A, LARS1, PLEKHO1, MCTS2, TEX264, IRAK1BP1, FBL, SULT1A1, LYSMD1, SULT1A2, CTSL, IL27, NNMT, ZNF571, CEACAM21, UBE2D3, GRK4, GALNT18, CADM1, DNM2, ILF3, HEY1, DOCK9, ASIP, NPIPB9, SH2B1, HPCA, C5AR1, LAT, CCDC9, SEMA6C, SLC44A2, GABPB2, CEACAM4, IHO1, RABGAP1L, NPIPB7, CEACAM7, NHSL3

Column: 41588_2022_1282_MOESM3_ESM.xlsx-Suppl_Table_5b_SmkInit-Unnamed_2
Caption: performs competitively compared with other methods across all scenarios (Supplementary Text and Supplementary Tables **1**)  Supplementary Tables 5 and 10–15
Genes (172): DRAP1, LRRC41, PSMC3, BPTF, EFCAB13, TNKS2, GOSR1, PLS1, PPP1R35, GET4, PPP1R16B, EML4, ZNF23, OLIG1, COX7A2L, LLGL1, ZNF573, LY75, KPNA2, CEP170B, TOM1L2, RPS10, TMEM151A, NT5C1A, PPM1M, POMGNT1, MDGA1, GATAD2A, ZNF75A, SMYD2, HHLA2, RMC1, FUBP1, CCDC12, POLA2, HEXIM1, DYNC1I2, PPP1R1B, NPEPPS, POMC, FBXL20, MAST2, PACSIN3, RIN1, ZNF565, PLA2R1, LYG1, ZSCAN32, ICA1L, SACK1C, FIBP, YIF1A, KIF20A, P3H1, SMIM29, INTS5, LRRC14, MET, SLC25A12, RMDN3, LRFN4, FIGN, ACTR5, PPP1R3C, RNF220, LBHD1, CARF, CUL3, CTSW, RBM43, KCNK7, MAP1LC3A, PIGL, TSR3, ATP5MC1, LONRF1, ZNF174, PXMP2, SCYL1, NDUFS3, ARL6IP1, DESI1, DDO, SIPA1, THBS4, CCDC167, PRKD2, DVL2, MMS22L, HACE1, GPR135, TSPAN1, ATP5ME, EXOC6B, TMEM132B, CENPV, ZNF34, STAM2, PHC2, DNAH7, NBEAL1, TBKBP1, TYW5, C17orf75, NHSL3, ACTR1B, DRC3, ERBB2, VGF, PCDH17, ANP32E, SLC39A10, PHTF1, DUT, HYKK, LHX9, MAP3K20, TPGS2, B3GAT3, CDH1, C2orf69, MAGI3, RAD54L, KPNB1, MAN1A2, PSEN2, METTL3, C3orf38, ACP2, NPC1, ILRUN, CHRNA5, CCDC17, PCNX3, PGAP3, KIFC2, CPNE8, MYO15B, TIGD7, CHPF2, HBP1, ANO3, OR14I1, FAM117B, EFL1, RASGRF2, FEZF1, CHRNA3, LCTL, ZFTRAF1, ITCH, NMI, HPCAL4, CPD, MAIP1, DNAJA4, ZNF652, LMO4, PNMT, ARFGAP2, DNAAF11, CHST4, SNRK, GLYCTK, AMN, IHO1, ZNF263, GIT1, CTSF, ANKRD36, SREBF1, LURAP1

Column: 41588_2022_1282_MOESM3_ESM.xlsx-Suppl_Table_5c_SmkCes-Unnamed_2
Caption: performs competitively compared with other methods across all scenarios (Supplementary Text and Supplementary Tables **1**)  Supplementary Tables 5 and 10–15
Genes (13): XRCC3, CEACAM4, HYI, NPRL2, NPIPB9, PPP1R13B, TEDC1, ALKBH5, CEACAM5, CEACAM21, H2BC5, RNF220, IHO1

Column: 41588_2022_1282_MOESM3_ESM.xlsx-Suppl_Table_5d_AgeInit-Unnamed_2
Caption: performs competitively compared with other methods across all scenarios (Supplementary Text and Supplementary Tables **1**)  Supplementary Tables 5 and 10–15
Genes (12): FBXO11, PPP1R1B, ATP5MC1, HLA-DQB1, RAPSN, PNMT, SH2B2, TXNL4B, VDAC2, HPR, RPS26, YBEY

Column: 41588_2022_1282_MOESM3_ESM.xlsx-Suppl_Table_10a_CigDay-Unnamed_1
Caption: performs competitively compared with other methods across all scenarios (Supplementary Text and Supplementary Tables **1**)  Supplementary Tables 5 and 10–15
Genes (133): HMGN4, CTSS, CDKN2D, TBC1D2B, KRTAP10-6, CYP2A6, LYSMD1, ANKK1, EGLN2, NNMT, CELF2, TCF25, CYP2A7, ASIP, DUSP15, LAT, ACTMAP, ZNF322, WDR5, DNMT3B, IHO1, NHSL3, UBOX5, QRICH1, PTDSS1, C1orf53, COG4, PRMT2, GPR85, GPBAR1, P4HTM, NPIPB7, RAC1, SPATA2L, MNMIP1, H4C8, DALRD3, SPTBN4, PSMC3, ZFPM2, TM9SF4, ZMYM1, BRWD1, LASP1, ACSBG1, XRCC3, CISD2, SIRT6, IRAK1BP1, PCMTD2, AMT, NPIPB9, ORC4, RGS7BP, MCTS2, WDR6, SLC20A2, GALNT18, MADD, SMIM19, DDB2, GPX1, CEACAM21, CHRNA2, CDK10, TMEM266, CHRNA3, L3MBTL3, CPEB3, PPP1R13B, NUPR1, CPNE7, DEF8, PLAC8L1, POMK, TLCD1, DRC4, DDX17, HEY1, PSMG1, TDRD9, MARCHF5, CHRNA5, LARS1, HYKK, MDK, ADAMTS7, ATG13, UBE2D3, CLEC18A, DOCK9, UPK3B, EXOSC6, RASGRF1, TMA7, SNRPA, CRABP1, CCDC71, IREB2, CYB561D2, CTSL, NCKIPSD, PSMA4, NOB1, PHC2, COQ8B, LTBP4, GRK4, CHRNB4, PACSIN3, MMAB, ARG1, NOP14, RABGAP1L, NFAT5, BBS9, BAG5, TNFSF12, SLC9B1, CYP2B6, ID1, PLEKHO1, SPATA33, SULT1A2, APH1A, SEMA6C, NUFIP2, NOL4L, SULT1A1, COA8, DRD2, ARIH2, KCTD10

Column: 41588_2022_1282_MOESM3_ESM.xlsx-Suppl_Table_10a_CigDay-Unnamed_4
Caption: performs competitively compared with other methods across all scenarios (Supplementary Text and Supplementary Tables **1**)  Supplementary Tables 5 and 10–15
Genes (189): FAH, H4C8, DDX17, DDB2, SPATA2L, BAG5, CTSS, RASGRF1, CYP2A6, PTDSS1, CYB561D2, MAP3K10, COG4, TSPAN3, TM9SF4, ID1, NOB1, CTSL, APH1A, SEMA3F, NPIPB7, RABGAP1L, KLHDC8B, DMAC2, CEACAM21, LYSMD1, RAC1, CEACAM4, CPNE7, EID2, CHRNA5, MMAB, MINAR1, NPIPB9, CDKN2D, ZFAND6, CHRNA3, SPDYE5, RGS7BP, SULT1A1, DOCK3, SEMA6C, HEMK1, ZMYM1, KCTD10, SNRPA, MANBA, CELF2, COQ8B, BRWD1, KRTAP12-2, PSMG1, GALNT18, EIF3C, ZFPM2, CPEB3, TCF25, LASP1, DNMT3B, PLEKHO1, PRMT2, ZNF322, MTHFS, MCTS2, MDK, SH3RF2, MNMIP1, TDRD9, PTPMT1, ADAMTS7, CSPG5, ANKK1, ACSBG1, POMK, HEY1, CISD2, PPP1R13B, HYKK, MST1, PTH1R, CRABP1, INKA1, XRCC3, GMPPB, PSMC3, GPR85, IREB2, PHC2, ACTMAP, UPK3B, CLEC18A, EXOSC6, DEF8, DALRD3, NOP14, UBE2D3, BBS9, GRK4, IP6K1, ATG13, P4HTM, CCDC71, TNFSF12, SLC20A2, PEAK1, PRX, TLNRD1, SPATA33, LINGO1, MIA, PSMA4, EGLN2, TMA7, CYP2B6, UBOX5, L3MBTL3, TUFM, TBC1D2B, SMIM19, ARNT2, SUPT5H, WDR5, RBM6, CDK10, CTSH, SLC9B1, ORC4, SGF29, MARCHF5, COA8, C1orf53, EIF3CL, NFAT5, CTXND1, IRAK1BP1, SULT1A2, NUPR1, DRD2, LARS1, CAPN12, CIB2, ARG1, ARIH2, PRMT7, FBXO17, QRICH1, SH2D7, SIRT6, NUFIP2, IP6K2, USP4, PSTPIP1, CHRNB4, NOL4L, CCL24, NDUFAF3, TMEM266, NNMT, KRTAP12-3, GPBAR1, TLCD1, ASIP, IDH3A, LAT, PACSIN3, CYP2A7, NCKIPSD, WDR6, RNF123, HYAL3, DRC4, ERICH4, HMGN4, CHRNA2, GPX1, LTBP4, CNFN, DOCK9, IHO1, SPTBN4, KRTAP10-6, AMT, DUSP15, MADD, PLAC8L1, NHSL3, PCMTD2, CEACAM8, MEGF8

Column: 41588_2022_1282_MOESM3_ESM.xlsx-Suppl_Table_10b_SmkInit-Unnamed_1
Caption: performs competitively compared with other methods across all scenarios (Supplementary Text and Supplementary Tables **1**)  Supplementary Tables 5 and 10–15
Genes (284): CYP7B1, LCTL, ATG13, HDGFL3, C12orf43, DNAAF11, TBKBP1, STIMATE, PHC2, ELOVL7, ALDH2, GMPPB, CBX8, CTTNBP2, PCDH9, ZNF165, CEP170B, ZKSCAN3, CHRNB2, PSMG1, SFXN2, HOMER2, CHRNA3, RABGAP1L, DNAH7, IMMP2L, HYI, DDO, PTK2B, NOB1, PIH1D2, RANBP17, FAIM2, PPP1R16B, POLA2, ZNF408, HAX1, NPM3, SLC22A11, ACTR1B, PSMC3, TRIM8, REM1, UQCRC1, MARVELD3, TM6SF1, ARL17A, ZMYND10, UNC119B, DECR1, WDR24, CADM2, CYP2D6, EXOC6B, GPC6, NINL, WFIKKN1, GATAD2A, ERCC8, LCA5L, REST, RMDN3, ATP5MF, ACO2, TSLIG3C, ZNF573, TRIM27, SLC16A8, KCNK7, CHRNA5, NEURL1, GAPVD1, SNAPIN, QRICH1, PICK1, USP14, MSH6, NDUFAF2, RASGRP1, MSRA, TLCD1, LY6H, PGAP3, KLC1, NAA25, RAMAC, SDK1, NBN, AS3MT, OLIG1, VEGFB, MAPKAP1, C8orf88, ARL17B, NOA1, CDKN2C, RHOT2, OTUD6B, IQCH, GET1, RABEPK, QSOX1, TIE1, SLC25A12, AMT, NPC1, SLC2A9, MAP2K5, LRGUK, CYP3A7, PRKD2, REELD1, ANKRD36, ARPP19, TRAIP, TRIOBP, RBM5, RTEL1, PPP1R35, AMN, MEI1, TYW5, NYAP2, GRM8, BAIAP2L1, PPP1R14B, PTPRD, GPX1, TESK2, DNAJA4, LSM6, RGPD8, KIF26A, KANSL1, MAP1LC3A, ZSCAN23, RAD54L, WDR90, NRDC, MAPRE1, STMN3, BORCS7, ZNF34, RMC1, SUFU, GALR3, P3H1, WNT3, MST1, NT5C2, NLRC4, RASA1, MAP3K20, CHCHD5, NICN1, H2BC12, BTBD1, KLHDC8B, MED8, ZFP14, RNF123, CHST10, NME6, GMEB2, RSKR, SUOX, SKOR1, CPLX1, PACS1, BCO2, FBXL16, SCAI, LY75, CSTPP1, SSBP4, BEND7, INSYN1, FES, ARMC1, CTDP1, TPGS2, CYP17A1, UTP25, TOP2B, TMEM116, CENPM, FIBP, BHLHA15, HS3ST1, CNPY4, ZSCAN31, KIF20A, NBEAL1, SLC5A11, SLC2A1, NHSL3, CC2D2A, ZFP30, GCAT, GET4, ZC3H8, PSD, FIGN, MAST2, ARFRP1, LRRC14, RPS26, METTL26, ITCH, RHBDL1, PPP6C, CENPV, RERE, TMEM190, OR2B8, CDK19, NRXN3, CHRNA2, MST1R, RASGRF2, LARGE2, PCK2, SH3BGR, TMEM225B, CSPG5, CCDC71, TECPR1, ELAVL2, CCDC88B, SRR, UBE2E3, BRWD1, CARF, ACADS, FKRP, DNMT3B, THBS4, NEK4, NRXN2, KIFC2, PIP4P2, ZSCAN26, GUCY2C, HPCAL4, NEGR1, PIGG, ITIH4, TTC28, MICALL1, LRRN3, FBXL20, ELL, GPR135, SFMBT1, ZKSCAN5, TTC29, RIN1, EGLN2, FAM117B, RHOA, KCNAB3, ZNF184, NAA20, KCNG2, BRMS1, DESI1, MDK, HYAL3, THSD7B, PIGQ, PTCD1, ZSWIM6, ATP5ME, CTSW, RAB40C, NAA80, CPSF4, PTPRF, METTL3, SEMA6D, ZNF565, HYAL1, TTPA, GGACT

Column: 41588_2022_1282_MOESM3_ESM.xlsx-Suppl_Table_10b_SmkInit-Unnamed_4
Caption: performs competitively compared with other methods across all scenarios (Supplementary Text and Supplementary Tables **1**)  Supplementary Tables 5 and 10–15
Genes (409): PSD, ZNF573, JMJD8, SCN3A, HAX1, MAPKAP1, LARGE2, ELP3, ELAVL2, C12orf43, BRAT1, CBY1, SEMA3F, AMT, TLCD1, PRSS16, INSYN1, PDIA2, POU5F1, NDUFB10, NINL, GPR135, UBA7, METTL3, MSRA, FES, MST1, LY75, BTN3A2, BTRC, CHRNA2, BTBD1, CCDC71, DIS3L, GNAI2, RPRML, SF3B2, GUCY2C, VEGFB, GSTO2, LSM6, WDR6, RERE, POLR3K, ALDH2, TTPA, PACS1, SOST, ACO2, KAZALD1, CSPG5, RNF220, ZSWIM6, GCAT, NSF, BHLHE22, MAST2, CYP17A1, TTC28, CHRNA5, DDO, TM6SF1, RPS2, CIAO3, REELD1, FAM216A, ZNF408, TMEM225B, RMDN3, DALRD3, NAA20, MAP3K20, MEN1, LRRC37A, MAP2K5, STIMATE, RMC1, TRAIP, FAM53A, ACADS, HYAL3, NOB1, MDK, PCK2, COBLL1, TSLIG3C, TTC29, NEURL1, SFXN2, RASA1, DDX17, CENPV, PPP1R16B, ERCC8, GMPPB, CTSW, OR2B8, TMEM107, ZMYND10, SEMA6D, H2BC12, SKOR1, CNPY4, HDGFL3, UBE2E3, NOA1, CDKN2C, ACTR1B, PTPRD, UTP25, FIGN, COMMD7, RASGRP1, GRM8, TAF5, ATG2A, PGP, PSMC3, METRN, MAPRE1, CARF, KIF26A, CHRNA3, GGACT, GAPVD1, CPLX1, RHOT2, MUSTN1, CYP7B1, CSTPP1, GGT7, NPM3, CENPM, HMGN1, RABEPK, SRR, MST1R, AMN, GALR3, CLCN7, QRICH1, SNX32, OTUD6B, DESI1, SLC2A9, CHCHD5, BORCS7, PSMG1, SCAI, HYI, INTS1, CC2D2A, IHO1, TREX1, GOSR2, ZNF517, RHBDL1, PPP1R14B, EGLN2, P3H1, PIP4P2, MYL4, ITIH4, CCDC24, CBX8, PPP6C, PCDH9, NEK4, SDK1, LRGUK, MAP3K11, SDSL, WDR24, NHSL3, GALNT3, ZKSCAN5, HPCAL4, BCO2, NICN1, PICK1, RBM5, KIF20A, SLC16A8, SLC10A7, DOCK3, FAIM2, SLC22A11, NDUFAF2, GET4, RTEL1, SPTBN2, REM1, SUOX, RPL8, LY6H, CALHM2, ZSCAN26, KLHDC8B, DECR2, LRRN3, PRKD2, DEPDC1B, CTTNBP2, GET1, FAAH, TMEM151A, ID1, PDCD11, STMN3, SLK, CCDC78, C3orf62, CADM2, TESK2, C8orf88, MSH6, MEIOB, ZNF391, SNAPIN, BRMS1, DECR1, TOP2B, NYAP2, HPS6, RP1L1, TIE1, KLC1, PIGQ, TPGS2, SLC5A11, GATAD2A, ITPRIP, ARFRP1, PCNX3, RHOA, RPS26, KCNG2, ZFP30, ACHE, DNAH7, ANKRD36, PTK2B, FKBP2, BTBD19, PTCD1, ZNF184, WBP1L, TANK, ELOVL3, RABGAP1L, SH3BGR, NBEAL1, TMEM190, FKRP, TEX264, FIBP, PILRA, GPC6, CFAP43, ICA1L, SCRN2, TRIM27, ZNF565, RSKR, BRWD1, NLRC4, FAM117B, SLC25A12, ELOVL7, UNC119B, FBXL16, LGALS12, OLIG1, SUFU, RAMAC, RBM6, CTDP1, BAIAP2L1, METTL26, QSOX1, TWNK, HOMER2, HLA-A, WNT3, LDB1, GMEB2, NEGR1, CHRNB2, SSBP4, RAB40C, ZKSCAN3, NBN, TPSD1, EXOC6B, SLC25A39, NRXN3, PHC2, EPHX2, FLYWCH1, L3HYPDH, BTN2A1, RNF123, ZFP14, PGAP3, NPC1, TRIOBP, TBKBP1, CCDC88B, REST, CEP170B, BHLHA15, LRRC37A2, INKA1, IQCH, MICALL1, RAD54L, HAGH, ATP5ME, RIN1, NAA25, SFXN3, ELL, CDC25A, PLBD2, SMAD3, PPP1R35, HS3ST1, HMGN4, STUB1, LMF1, ATG13, WDR90, DNAAF11, NT5C2, NRXN2, CPSF4, ATP5MF, TRMT112, TECPR1, MRPL28, PTPRF, PIGG, THBS4, CTSF, AS3MT, NME6, KANSL1, ZC3H8, SAP25, DNMT3B, BEND7, KCNK7, ARPP19, GFER, NAALADL1, RASGRF2, GPX1, ZSCAN23, SLC2A1, PIH1D2, MARVELD3, MED8, CHST10, TDP2, USP14, SLC68A1, HYAL1, RPL3L, STAG3, KIFC2, ZSCAN31, NRDC, THSD7B, IQCE, FBXL20, DNAJA4, TYW5, ITCH, UQCRC1, ARL17B, ZSCAN9, CYP2D6, IMMP2L, LCTL, ZNF165, TMEM89, ARMC1, NAA80, CYP3A7, LCA5L, P4HTM, RGPD8, WFIKKN1, LRRC14, KCNAB3, CDK19, TRIM8, POLA2, MAP1LC3A, ZNF34, SFMBT1, MEI1, NAPA, TMEM116, SPINK8, ARL3, ZNF311, ARL17A, RANBP17

Column: 41588_2022_1282_MOESM3_ESM.xlsx-Suppl_Table_10c_SmkCes-Unnamed_1
Caption: performs competitively compared with other methods across all scenarios (Supplementary Text and Supplementary Tables **1**)  Supplementary Tables 5 and 10–15
Genes (95): RASGRF1, ALMS1, QRICH1, ADAMTS7, MEI1, ACTMAP, AMT, PRPF6, NME7, LIME1, EP300, AS3MT, CCDC71, MEGF9, RBM6, PPP1R13B, TEDC1, CCDC134, WDR5, TDRD9, TPRKB, KLHDC8B, SLC20A2, COA8, ARFRP1, CYP2A6, NICN1, DCP2, CHRNA4, XRCC3, SCAI, ACSBG1, ALKBH5, BORCS7, ITPKC, SNU13, GPX1, GMPPB, ST3GAL3, RABEPK, TEF, PMM1, POLR3H, ATAD2B, CYP2B6, HYI, RHOA, H2BC5, CHRNA2, ACO2, STMN3, SAAL1, RTEL1, BAG5, CSDC2, CENPM, MICU1, COL20A1, IREB2, LRPPRC, FAM228A, SREBF1, CEACAM21, MAPKAP1, CTTNBP2, PBX3, RNF123, SLC5A11, PSMA4, TOM1L2, MED8, C19orf47, CHRNB4, PFN4, CEACAM4, P4HTM, IHO1, UBA7, GMEB2, TIE1, ANKK1, MST1, L3MBTL2, BAK1, SNRPA, UBXN2A, DESI1, PPP6C, FKBP1B, CYP2A7, RNF220, NPIPB9, COQ8B, CHRNA3, ZGPAT

Column: 41588_2022_1282_MOESM3_ESM.xlsx-Suppl_Table_10c_SmkCes-Unnamed_4
Caption: performs competitively compared with other methods across all scenarios (Supplementary Text and Supplementary Tables **1**)  Supplementary Tables 5 and 10–15
Genes (119): CHRNA2, CEACAM21, KLC1, LRPPRC, MST1R, BAK1, L3MBTL2, BSN, STMN3, PSMA4, GAPVD1, XRCC3, MST1, CSDC2, IHO1, PMM1, DESI1, ANKK1, IP6K1, LTBP4, POLR3H, CCDC71, TCTA, EP300, ACTMAP, TIE1, DCP2, RNF220, GMEB2, FAM228A, ACSBG1, MIEF1, CDC25A, CHRNB4, KLHDC8B, BAG5, EGLN2, MED8, TEDC1, PFN4, COA8, LIME1, UBXN2A, SAAL1, GPX1, NPIPB9, SCAI, QRICH1, ZGPAT, AS3MT, ACO2, CYP2A7, DAG1, RABEPK, PRPF6, RTEL1, TOM1L2, FKBP1B, ZNF780A, RHOA, PPP6C, RASGRF1, P4HTM, C19orf47, CENPM, MEI1, H2BC5, UBA7, NDUFAF3, TDRD9, RBM6, CTTNBP2, HYI, CYP2A6, CHRNA3, MAPKAP1, ATRIP, LGALS4, COQ8B, ALMS1, GMPPB, GOLGA1, INKA1, RNF123, WDR5, NICN1, ARFRP1, CHRNA4, NME7, ST3GAL3, SUPT5H, MICU1, ITPKC, TPRKB, MEGF9, SREBF1, ZFYVE21, XRCC6, IREB2, COL20A1, ADAMTS7, SHISA5, PBX3, SLC5A11, ATF4, CEACAM4, AMT, ALKBH5, TMEM91, CYP2B6, PPP1R13B, BORCS7, ATAD2B, CCDC134, SLC20A2, SNRPA, SLC26A6, TEF, SNU13

Column: 41588_2022_1282_MOESM3_ESM.xlsx-Suppl_Table_10d_AgeInit-Unnamed_1
Caption: performs competitively compared with other methods across all scenarios (Supplementary Text and Supplementary Tables **1**)  Supplementary Tables 5 and 10–15
Genes (42): CBX6, RAPSN, ABHD1, SH2B2, VDAC2, HLA-DQB1, SNF8, RGS12, IFT80, HTT, FBXO11, PPP1R1B, PNMT, MEI1, FBXL20, MAPRE2, LRRC14, NOSTRIN, CAPZA2, MDH1, XPNPEP3, TIGD3, GRK4, MSANTD1, BTN2A1, POU3F2, COMMD7, OTX1, WDPCP, RPS26, MAD1L1, TXNL4B, CHRNA2, UGP2, COPS7A, PGAP3, EHBP1, PIGK, BORCS7, YBEY, SUOX, ATP5MC1

Column: 41588_2022_1282_MOESM3_ESM.xlsx-Suppl_Table_10d_AgeInit-Unnamed_4
Caption: performs competitively compared with other methods across all scenarios (Supplementary Text and Supplementary Tables **1**)  Supplementary Tables 5 and 10–15
Genes (43): MAD1L1, MAPRE2, IFT80, COPS7A, SH2B2, NOSTRIN, WDPCP, HTT, TIGD3, PGAP3, FBXL20, COMMD7, SNF8, GRK4, OTX1, BTN2A1, PNMT, HLA-DQB1, HPR, RGS12, SUOX, EHBP1, PPP1R1B, VDAC2, BORCS7, YBEY, ABHD1, XPNPEP3, RAPSN, ATP5MC1, CAPZA2, MEI1, MSANTD1, MDH1, FBXO11, RPS26, LRRC14, CBX6, PIGK, CHRNA2, POU3F2, UGP2, TXNL4B
